Source: Rummagene, which extracts columns of genes from supplementary tables. Genes are given as human symbols even where the study used another organism, and not in the table's order.

Genes (1549): MPP2 MT-ND4 FLOT1 NCLN OLFML3 ALDOC OXSR1 APRT RPL4 KLC4 IDH3A CAMK2G CCT8 EEA1 PHB1 EEF2 UFL1 CSTB HPRT1 BAIAP2 ATP5MK SFXN1 RDH11 PACS1 SCAMP5 SLC25A22 ACOT9 TRIM28 MYH14 AHSA1 HSPG2 RPS2 ATP2B3 CADM2 SLC1A2 ECHDC1 CD81 ADCY2 FXYD6 BOLA2 AIP PRRT2 FMOD MTDH LUM ESYT2 GNG3 LGALS1 ATP1A3 PRKRA IDH2 RPL19 LAMA2 VCAN CALM3 IGSF8 CNP HSP90B1 GFAP EMILIN2 FKBP1A CST3 CPNE6 SYT7 PGD NES LASP1 PLXNA4 PYGB TPPP RPL27A DGKB SDCBP NACA GSN SCD5 COL1A2 CAV1 RPL27 RAB21 NDUFB10 THY1 RPN1 CAB39L OCIAD1 ATP5F1D ATP6V0D1 YWHAH ATAD3A SOD2 HP1BP3 OMG EIF2S1 SLC7A5 DNTTIP1 HSDL2 GATM NRN1 PDCD6IP MINK1 DSTN RAB23 ACLY KRT10 KCNMA1 PDHX HADHB ATP6V0D2 LMNA KRT2 ACSL6 ATP5PF PRDX2 GRHPR TUBB4B ABI1 TGM2 GDA ARL8A GART ALDH2 COL4A2 CD47 TIMM44 EIF5A CNTN1 CKMT1A FGG HINT1 LLGL1 GLS DKK3 COL6A2 ARL8B DNM2 ARHGAP1 GGT5 SNCG PTPRA DLAT DYNC1H1 PLP1 ACAT2 AKR1C1 RAB35 FARSA PEA15 AKR7A2 UFM1 SDHB STX1B CCT6A RPL11 AP3B2 RAB18 MYO5A RPL18A STOML2 ATP9A CTNND2 OGDH MTPN GNB1 SYNJ1 YWHAB NDRG3 ELAVL1 P4HB DYNLT1 GNG7 ABI2 PSMD2 ACAT1 ASPN ATP5PO TPD52 FLNA CNKSR2 TPM1 DDOST HYOU1 PSMA7 CPNE3 MATN2 EPHA4 BCAS1 STT3A SYT2 TUBAL3 CHID1 PPIB GPX1 TAP1 SRR MYO6 GRIA2 COPB1 NEFH VSNL1 COL1A1 SEPTIN9 ADH5 ARHGAP35 SUCLG2 VDAC1 ARPC2 CTNNA2 NDUFAF2 ASPH CCT4 YARS1 ATP5MG PRKCA SEC22B GSTP1 SIRT2 VDAC2 PPT1 FSD1L ACTB TMX4 STAT1 EMD ADAM23 PCDH1 KALRN SRSF3 ELAVL2 NPEPPS PRDX5 PRELP HSPA8 PHF24 UGP2 CAD LRRC47 LPGAT1 SHISA4 POSTN TOLLIP TGFB1I1 NADK2 TARDBP GOT1 SNTA1 TGFBI RTN1 SEC31A ATP1A1 ATP1B2 ENDOD1 SFXN5 EFEMP1 LRP1 MYL6 NDUFS6 GAD2 GNAI1 SRGAP2 ADAP1 AP2S1 HACD3 RAC1 CORO2B RAP2A SCFD1 C12orf57 ALDH6A1 CARS2 FAHD2A OPA1 COX4I1 CAMK4 GNG2 KIFAP3 SPG7 TRIM25 GNAQ ARHGDIA ASS1 GSTM4 MAP1B SYN2 VAPA H2AC11 MAP2K1 RAB5C PON2 ANXA7 CTBP1 PFKL KIF5B H3-3A TUBA8 NEBL CSRP1 SLC2A13 PSPC1 RPS7 SRCIN1 TNS1 GNG10 FASN ARPC5L DCN ARFGEF2 PTGES2 KBTBD11 PCBP2 GRIPAP1 UPF1 LYNX1 COQ3 RPL17 FHL1 H3-7 EIF4A2 HNRNPH1 DDAH1 UBE2L3 RPL6 FSD1 MARK2 SNX6 KRT9 CYB5R1 S100B FGA SLC25A27 DHRS7 COL18A1 MTHFD1 SEPTIN7 ME1 CCT5 LDHB GAPDH NONO OPTN DUT MAP1S MYH10 TPPP3 STX12 CIT EGFL7 CYB5R3 NDUFB3 PFKM GSTK1 LRRC59 DDX17 CLSTN1 DCLK1 GNAO1 NDUFS7 CDH13 PLLP ACTG1 MOBP MAP1LC3B NCAM1 DDX3X IMMT CNTNAP1 ATP8A1 RPS17 MAP4K4 RPS19 ADRM1 IVD PSMD3 COX6B1 CIMAP1C DGLUCY MAP2K4 STMN1 MAPK1 RRAS2 HSPE1 TLN1 HMGB1 CYCS KIF3B SFPQ SLC25A4 ATP5F1C SBF1 EEF1G PSD3 PPP2R1A LMNB2 PHACTR1 KCTD12 FBN2 MTX2 VWA1 RAB3C ATP6V1A ABHD17B SRP9 UQCR10 UQCRB NDUFS3 ADSS2 NUDT16L1 DPYSL4 PHPT1 MAP1A SPARCL1 BASP1 DIP2B SLC8A2 SH3GL1 ACTR3B VAMP2 RPS8 DNPH1 PKM CFL1 SRP14 PEBP1 MCAM RASGRF2 ATL1 DNAJA4 HADHA SF3B3 GDAP1 EEF1A2 NDUFB5 ARFGAP1 RPLP1 CALR ANP32A GCDH HNRNPA3 MDH1 HSPH1 HIGD1A CNTNAP2 DNM1L PYCR3 PPP3CA CSPG5 NDUFV2 PPP1R9B HBD EEF1D PRDX3 PSMC1 SNX30 SLC25A10 PRXL2A ILF2 H1-10 NDUFS1 SEPTIN2 KCNA1 FBLN5 NFASC IPO5 HDGFL3 DUSP3 DBNL HLA-B CACYBP LAMA3 RPL8 CACNB1 DNAJB1 ANKFY1 CAMK2A ATP6V0A1 ATP2B2 AHNAK RAP1GDS1 GPM6A RAP1A GNG4 PSMD13 DNM1 SNCA ARPC1A PTPRD NDUFV1 PRODH NDUFA10 MMS19 KTN1 MARS1 SDHA RASGRP2 PAFAH1B3 PSMD6 RAB5A YWHAQ PPP2CA STX16 H2AC18 GARS1 GLUL WDR47 CKAP4 PRDX6 CTSD H1-4 RAB2A TESC TUBA1C PCCB ATP6V1D DGKD WASL SPTA1 EHD2 LAMB1 ARL3 AKAP12 FAF2 NDUFA12 SPTAN1 CRYZ HBA2 ADD1 EIF3M HSPA12B SUCLG1 ATP5F1A LOC400499 PURB FARSB SFN COL4A1 AP3M1 AP3M2 MPZL3 DDX5 ACOT13 CSDE1 AXDND1 GOT2 TAP2 TAGLN3 SYT12 POLR2I NEGR1 GLUD1 CTTN CHCHD6 VIM RPL9 RPL10 NCDN ACOT7 DAAM2 SEMA3B SEC14L2 SH3GL2 RCN2 GSTO1 LAMC3 ALDOA RAB1A PDIA3 RPL36 SSR4 PCCA DYNLL1 SORBS1 TPM2 ITGB1 CCT7 AGK TNC ACAD9 EIF1 NSFL1C XRCC6 APEX1 ANXA4 H1-3 SPTBN4 CCT2 ALPL TMOD3 HSP90AB1 ETFDH ACAA1 MBOAT7 OGN C1QC CYC1 MECP2 TANC2 MAP2K2 NDUFB1 RPL13A PRKAR1A NAPB DHX9 SNX3 GRIN1 SYNJ2BP TMOD1 DMD ACSF3 GRM2 PPP6C COMT TPI1 COX7A2 TNXB OAS2 PDCD6 MACROH2A2 RPS13 SARS2 SARS1 GNB2 HNRNPC RCN1 ANP32E CDH2 PECAM1 TUBA1B TUBB4A PMP2 MYO1B CLIP2 PDIA6 ABAT ATP6V1E1 NIPSNAP2 ISOC2 TNS2 STRN3 CEND1 HINT2 OSBPL8 RAD23B ADGRL1 CCDC187 SALL2 TRIM3 RHOT1 NRXN3 SUB1 HSDL1 TRIO RTCA PFKP HSD17B10 CBR1 MYL12B ACO2 UQCRH UBA5 ADD3 ANKS1B MT-ATP6 CAPZA1 FAHD1 TUBA4A ATP5PB TLN2 CACNA2D1 NSF ATP6V1G2 MOG ENO2 PGRMC1 EIF4H SFXN3 BCKDK CLU INF2 DERA RIDA CAPZA2 ACTR1B ADD2 HNRNPF USP7 NDUFS5 MSN NDRG4 KLC2 ANK3 BCS1L NDUFA6 LIN7C ARL15 RPL15 RHOG TJP1 ROCK2 ABCA8 MT-ND5 ALB VPS51 IBA57 RTN4 RAB11B OGDHL PCSK1N CDC42 GDI2 SCARB2 SYNPO2L WARS1 PMVK PLCB1 CAB39 MIF ELMO1 AAK1 PURA RHOB MYL6B LGI1 HSPA5 PDE2A PLSCR4 HSD17B4 MAOB PSMD7 CSNK2B ARF6 YWHAZ AP3D1 MAP1LC3A PDHA1 NMT1 PABPC1 DCXR CAMK1D DNAJA2 HNRNPK RDX MADD FUBP3 SLC4A4 EPB41L1 RASGRF1 SEPTIN8 PRKACB HSD17B12 DIRAS1 APBB1 LRRC8A ATP5MF NAXD LPP MYL9 NID2 SLC2A3 SPTB NCAN MARCKS LAMA1 MTURN PRKCB GLTP YWHAE PLXNA1 PFN1 ITGA6 HNRNPD STK39 ECH1 FABP3 TRAP1 H2AX NDUFB8 DPYSL3 TNIK SORBS2 DNAJC11 PGRMC2 NDRG2 SLC25A13 CRYAB MT-CO2 EHD1 A2M UQCRC1 SH3GLB2 GABRB3 ANXA2 CDC37 PPP1CC FLOT2 NDUFA13 ATP5F1B APMAP KIF5C HK1 CYB5B ALDH4A1 CHMP4B GANAB RPL38 NEFM MRPL37 DBI MPV17 WASF1 CRMP1 SHANK3 TBC1D15 SET PTPN11 LRPPRC ATP1A2 WASHC5 SPTBN1 IDH3G PHYHIP ARMC10 MACROD1 PSMC2 TAX1BP3 SEPTIN11 TMT1A RBM39 TCP1 GATD3 COX7A2L GRIA4 TXNL1 GDI1 SLC1A3 PTGR1 SH3GL3 SCRN1 ABCB1 TINAGL1 RAB11FIP5 ANK2 FAM162A GPSM1 FN1 IQSEC2 C2CD2L EPB41L2 SYNGAP1 IARS2 ACTR1A SNAP25 WDR37 MRPL44 SNTB1 SLIRP SLC6A1 PIP4K2B NAP1L1 MVP CTSB CHMP1A FABP7 PREP ARHGEF2 RSU1 ABR BRSK1 GNAS PPP3CB TUFM SLC25A6 NCALD DNAJB4 AK5 AGAP3 PGAM1 HBS1L STXBP1 FIS1 NDUFA2 CISD2 SCO1 SIRPA AK4 DBT LONP1 NHERF2 ARFGAP2 RPS5 TUBB DTNA FSCN1 SLC4A1 ARF5 NID1 GUK1 VPS33B TWF2 EPHX1 PAPLN VPS13C SOD1 RANBP1 ESD DLST VPS35 NDUFA9 CLTC HNRNPU ITGA1 RAB3D TOP2B IQGAP1 UBE2M NUCLEOLIN DPYSL5 CKB ITIH5 GAP43 PPIA SLC17A7 PSMC6 TMSB10 VDAC3 PPFIA2 CORO7-PAM16 CNRIP1 DARS1 UQCRFS1 VAC14 UBE2D3 OGT COX5B PTK2 CHD9 EEF1A1 DDRGK1 RYR2 C1orf198 ERLIN2 NAP1L4 PLPP3 CORO1A SYT1 SEPTIN6 DLD XRCC5 PRKAR2B RAB5B EPN1 STX7 ATAT1 ALDH5A1 FBXO41 COPE MAPT CDS2 GSTM2 DBN1 HEPACAM RACK1 COL14A1 ACTN4 CPEB4 HNRNPA2B1 GPX4 RPL14 MAP6 CRYL1 PHB2 GNAI2 PAK1 CD44 FH DNAJC6 ATP6V1H ATP5ME COL15A1 ARL6IP5 ADAM22 WDR1 ERC2 MACF1 SYN1 SLC2A1 VCPIP1 NEDD8 BCAM LDHA RPS3A LANCL2 GNAZ GABRB2 NUMA1 MYO18A CFL2 SELENOI NAPG H1-2 MAG AQP4 EPB41L3 AARS1 GSK3B MYOC SBSPON UQCRC2 ACOT2 INA ATP1B1 RPS3 ENOPH1 HSPA1A OPCML GNA11 ECHS1 NCEH1 TNR MNDA CDC42BPB ENPP6 AGAP2 PTGDS PKP4 KPNA3 RPS11 MLC1 HMOX2 MPC1 EEFSEC AK1 RAPGEF2 FABP5 ABHD10 GLIPR2 CAMK2B MGST3 KCNAB2 GNB4 MAOA LANCL1 CISD1 MRAS UBE2V1 MFAP4 MAPRE1 SDR39U1 NDUFC2 FECH ME3 PC RALGAPB IMPDH2 BSN ETFB CAMKV POR USP5 DNAJA3 ATP6V1B2 ABCE1 CAMKK2 HSPA12A C4B SLC30A9 AKR1A1 OXR1 RUFY3 NDUFB9 PSMF1 PTPRZ1 KLC1 PCYOX1 PSMC4 DDX6 H4C1 OAT F3 RAB7A HNRNPR CDK5 TRIM2 RFTN1 AIFM1 RNH1 BDH1 CAND1 TF ACOX1 ACTN1 BANF1 MAPK8IP3 NEFL PPP1R1B PPM1E STX1A MAPRE2 ALCAM SNAP91 ILK CMAS ATIC SNRK ELOB COX5A SYN3 MGLL PAFAH1B1 RBMX PCBP1 EMILIN1 CNTN2 UBE2N NDUFV3 RPL10A PSMD12 RPLP0 LAMA5 DDX39B CKAP5 CAPRIN1 STING1 GMFB CYFIP2 ARPP19 NPTX1 ANLN MYH9 CAPZB DIRAS2 COPS4 EIF2S3 SCN2A RTRAF RPL12 RPS15A DNAJC5 SYNM LAMA4 RHOA UTRN FKBP8 STX4 NAGK DLG2 SNCB NPTN PARK7 PLG GJA1 SHC3 APOO HBA1 LYPLA2 TBC1D17 ATP2A2 ITPR1 CANX AP2B1 BIN1 RDH14 TPP1 PI4KA DCLK2 CTNND1 HIP1 DPYSL2 HADH FARP1 PRKAA1 SV2A COX6C PDHB SLC6A12 TALDO1 CA2 PRPF8 TKT BSG ACSL3 RPS14 NME2 QDPR TMED9 NDRG1 CLDND1 RAB8B SNRPD3 GSR PEX14 STAT3 ATAD3B GPC2 PFN2 DYNC1I2 OSTC PTPA SGIP1 PGK1 RPH3A SEPTIN3 SCRIB LAMB2 HSPA2 CADM3 BRSK2 RAB3A OLA1 DECR1 MBNL1 SND1 APLP1 TUBA1A CCT3 GRB2 PRKCE CYRIB CNDP2 RPL30 MAST3 HBG2 PPP2R5D ALDH1A1 PREX1 GPD1 RPL22 SEPTIN5 BCAN PSMD11 NNT TOMM6 TOMM70 SUCLA2 EHD3 LNPK NCAM2 TMOD2 AUH MRPL39 RPLP2 NFS1 SLC25A1 CYLD PSMC3 DYNC1LI2 RHEB DLG4 GOLGA2 HBB UQCRQ RPSA ST13 BCAP31 ALDH1B1 TUBB2A DMXL2 RGS7BP STK32C ARF4 BTN3A3 EMC1 COL6A3 SIK3 ITGAV SLC3A2 UBA1 MCU MAP2 PANK4 SLC25A11 KIF21A PSMD10 BLVRB RMDN3 ESYT1 NDUFB4 MYL3 CLASP2 SYNCRIP H2AZ2 LETM1 JUP SH3BGRL2 FGB ACTR2 PNPLA6 IQSEC1 MYO3A CRIP2 SYNPO HNRNPUL1 CC2D1A HSPB1 CHCHD3 EFR3B AKR1B1 IDH3B GIT1 VPS45 RPL5 KIAA0513 PGM2L1 ANXA6 SLC12A2 DNM3 GPM6B SKP1 ANK1 DDX39A H1-0 MTCH2 SV2B C2CD2 DYNC1LI1 PADI2 PRKDC SORD TPD52L2 ITGA7 NDUFS8 MYO1C LGI3 SLC30A1 WDR7 PLCD1 RGS7 ANXA1 PRDX1 SCG2 RAB14 EZR SLK SAR1B NDUFA11 PARP1 ATP6V1F PDLIM7 PPIF LAMC1 DCTN1 VCP RPS27A LHPP RAN PIP4K2A PHAF1 PITPNB STIP1 ACADVL AGRN NPM1 CRTAC1 PLCD3 CAVIN1 RAB2B SAMM50 SUN2 PICALM SELENBP1 MACROH2A1 SLC25A3 H2BC3 CARNS1 HDLBP OTUB1 PIN1 NAPA VPS4A PYGM COL12A1 DDX1 CHMP6 NDUFA8 H2AC6 KIF3A SERPINH1 ZBTB20 KIF2A HLA-A ARHGEF7 SLC1A4 BGN S100A13 AP2M1 ATP5PD SAMHD1 COL6A1 ME2 GLG1 VAPB ATP6V1G1 HOMER1 CHP1 PPP1CB DYNC1I1 PACSIN1 GSK3A CRYM KRAS TECR NHERF1 CPNE5 SNRPD1 AP2A2 RTCB ARF3 CAP1 RAP2B BMPR2 ROGDI ACTC1 MBP SCAMP1 TMEM205 FBN1 TUBB6 CS AK3 GPD2 TBK1 ALDH7A1 PRKCG HAGH APOE HNRNPUL2 TPM4 HNRNPA1 NUCB1 ACOT8 MDH2 DCTN2 PAFAH1B2 UBXN6 ACTN2 ICAM5 AMPH LSAMP RAB6B GAS7 CSNK2A1 FKBP3 CD9 CASKIN1 AP2A1 APP RPS4X TMEM126A COMMD9 HSPA9 DYNLRB1 ATP2B1 MTX1 NTM NIPSNAP1 PIP5K1C CTNNB1 METAP1 SCCPDH MATR3 PDXK SLC25A5 GPI CACNB4 TUBB3 MMRN2 PDK3 MBLAC2 ANXA5 MFN2 CADM1 MAPRE3 LRRC57 CADPS KPNA5 YWHAG PCLO TTYH1 NRCAM AFG3L2 ENO1 MYO1D RPL7A RALA CFAP43 TMEM43 CD200 PPP2R2A PTGES3 KRT1 CYRIA TUBB8 HMGA1 PHGDH GNA13 DDAH2 FBLN1 RNF40 SLC30A3 NT5E OXCT1 CRAT HSP90AA1 SLC25A12 ETFA VARS1 KRT19 NDUFA5 PSMA5 NGEF CAP2 SAR1A RTN3 HSPD1 NDUFS2 HSPA4 RPL18 MYADM VTA1 ATP6V1C1 PLEC BAG6 PPA1 MTMR10 ARHGAP44 MAT2A C1QBP SPTBN2 HNRNPM MYH11 AGPS PEX5L COASY RPN2 L1CAM PCMT1 ARVCF GIMAP1 RAB3B HSD17B11 DNAJA1 PSMC5 SEPTIN4 AHCYL1 NCKAP1 SLC12A5 RPL23 PALM UCHL1 ACTR3 ERMN
Column: 41467_2021_24775_MOESM8_ESM.xlsx-Total_protein_list-hBEM_1

Genes (1547): NEDD8 ARPC1A MYL12B SAMHD1 PYGM RPL6 PLD3 UBA1 UQCRB CAB39L ATP5F1B SDR39U1 ATP6V1E1 LSAMP TNIK SLC25A13 FMOD GOT2 PTGES3 KIF3B NEFM HNRNPK SLC3A2 SNRPD3 SLC7A5 ACAD9 MYADM SCAMP1 TNC PEX5L CCT8 PPP1CC FASN ELAVL1 ACTN1 GAP43 PPFIA2 TUBB3 CRIP2 UQCRC2 BLVRB SLC25A3 MYO3A COMMD9 PSMA7 PXK MKKS SIK3 KRT9 FLOT1 SNAP25 OGT TUBA8 COG6 SYN2 FH HIGD1A ATAD3A PDCD6IP KRT19 PHB2 FBN1 GNG7 GIT1 MYO18A ALDH6A1 SDCBP CSNK2A1 CRYZ RPL17 ADCY2 COL4A2 NAXD HSPA1A DLD SNX6 NRXN3 SYNGAP1 HINT2 DNAJA2 AK4 TESC HSD17B4 CACYBP VAMP1 TGFBI NHERF1 ANK1 DDX3X IGSF8 MACROH2A2 SIRPA GOLGA2 SLC25A5 HSPA4 ITGB1 ARF5 PYGB SNTB1 PRAF2 MT-ND5 HLA-B TNXB RPS3A A2M NGEF MYL6B DDAH2 SHC3 PPIB ITGA7 TUBB2A IGSF21 MACROH2A1 CIT SRP9 CIMAP1C RPL8 ARPC5L SLC4A4 POSTN DYNC1I1 SDHB DDX39B ACO2 LUM ACOT2 NACA NCAM1 MCAM GNG10 APLP1 SLC25A27 LAMB2 ARHGAP35 BRSK1 VPS45 PARP1 RPL18 RTN3 DNAJC6 C2CD2L SAMM50 PDHX S100A1 WASF1 H2AX LAMA3 LMNA AP3D1 PFKP DDX17 CARS2 FGG DHRS7 ACTN2 APEX1 RPL23 FAF2 SLC25A4 PTPRZ1 GSK3B DNAJC5 GNA11 DUT MYOC CLSTN1 KIF21A VCAN ADD2 FBXO41 LMNB2 RPS5 BRSK2 OSBPL1A PALM ACADSB LYPLA2 CAMK4 CTNNA2 CADM2 S100A13 PON2 SPTB RAB3B UFM1 EIF5A CPEB4 FBN2 HMGA1 CDK5 MYO1B PCBP2 NSF FABP3 ACTN4 HAGH COPB1 VPS13C CCT5 PSMD12 HNRNPH3 HOMER2 HLA-A ANK2 RNH1 UFL1 TF WDR37 FBLN5 RHEB OPCML CD9 PPA1 ATP6V0D2 ATP5F1A IMPDH2 NIPSNAP2 SYT2 ADRM1 TMSB10 EGFL7 SEC31A MAPK1 ATP1B1 POLR2C TNS2 TIMM44 CTSB SIRT2 ACSL3 RPL18A MYL9 MRPL44 MT-ND4 OCIAD1 PDLIM7 HDGFL3 CACNB1 PRKCE CAND1 UBE2M PSMD6 CYB5B CNDP2 PSIP1 STMN1 HDLBP COX7A2 MAT2A SYT7 ADD1 PCBP1 ACTR3 KIF5B H1-10 RPS8 TOLLIP IQGAP1 RAB3C ICAM5 GATM ADAP1 BGN NCKAP1 GANAB SLIRP PLCB1 DCLK1 YARS1 LRRC40 STK39 KIF5C PRXL2A NCAN CCNY UQCR10 NCALD PYCR3 PHF24 GRHPR FARP1 HSPD1 RPS17 DMXL2 HNRNPF RAN H1-3 KIF3A HSPA9 NFS1 COPE RPL22 LINGO1 CYRIB DHX9 LPP CLDND1 RPS7 PSMC4 BCKDK GPSM1 PCDH1 AUH PPP2R5D H2AZ2 PHYHIP RPS3 TMOD2 DYNC1I2 VSNL1 MFF CTNND1 ARHGAP44 PTPA MCCC2 C12orf57 HNRNPA3 CHMP6 CA2 LAMA2 VDAC2 AKR1A1 NID1 TRIM3 FXYD6 CNTNAP2 DYNC1LI1 YWHAQ TKT CCT2 PEX14 TAX1BP3 MDH2 CHMP1A COL6A2 SRGAP2 ANXA5 SEPTIN3 CPNE5 FECH CD81 MAPRE3 ARF6 GSTK1 CLIP2 PSMC2 ARL6IP5 CDC42EP1 TPM3 PAK1 ARPC2 PHGDH CADM1 DTNA NDUFB4 ATAD3B PGAM1 TJP1 ALPL DCTN1 SUCLG2 TIMM50 ECHS1 COL6A1 MRPL37 DNM2 NDUFA13 CHCHD6 TPI1 ETFB PREP QDPR HSPG2 SNCG MAG KRT10 CKAP4 GDAP1 UBXN6 GNB2 ELMO1 DBNL ATP5PB SELENOI PGRMC2 H2AC18 AXDND1 ATP2A2 SEPTIN8 UBE2V1 ME2 PSMC5 SAR1A RTN1 CST3 RAP2B HNRNPD ARFGAP1 NPEPPS CAD MAP2K1 SND1 IDH3G RCN1 CRYL1 EPHX1 HBA2 DLST DMD CHD9 RAB5C SNCB CHCHD2 PGM2L1 LBR TUBA1A VDAC3 SLC1A2 ARL8A SLC2A3 NDRG3 LIPE ILF2 TGFB1I1 ATP8A1 NDUFS2 GSTM2 KIFAP3 CHP1 TRIM25 AIP FARSB DBI PIP4K2A CYC1 TLN1 OLA1 HNRNPA1 NME3 HNRNPUL2 EFEMP1 PIP4K2B FSCN1 PCMT1 MAP1LC3A GPI TPPP RPL13A DPYSL5 SEPTIN4 NADK2 CNTNAP1 PRDX1 BLTP3B MAP4K4 CAMK2D ATP2B2 PRKDC AP2B1 SEC22B SUN2 SRCIN1 USP7 PTPRA SRSF3 NAPG CSDE1 ATP5F1C SFXN3 CD47 LLGL1 NDUFS3 NFASC UBA5 OXR1 TALDO1 MFN2 TWF2 SCRN1 CRAT TAF15 TUBB RAB11B PRELP GGT5 YKT6 SFPQ ROCK2 PFKM DNAJA3 LRRC8A EIF1 LDHB HSP90AB1 PRRT2 ATP6V1D LANCL1 C1QBP COL18A1 CDC42 CC2D1A ANXA2 SNX30 VDAC1 HNRNPUL1 LAMC3 SLC2A1 NDRG1 LAMA5 KCNA2 BMPR2 OLFML3 SDHA GPM6A STX16 RPL36 RPN1 AHNAK MAPT AHCYL1 ABR VWA1 ALB TCP1 DAG1 CTTN NME2 PLXNA1 SLC27A1 PCSK1N TNS1 DCTN2 DDOST DARS1 APP PLCD3 LDHA MARS1 PFN1 SARS1 MVP TPPP3 HP1BP3 PDHB SYNCRIP CHID1 PLXNA4 MTCH2 USP5 GNAQ LAMA1 AP3M2 PPP2R2A TUBB4A NAP1L1 DLAT EZR COL15A1 VAPA CYP46A1 UBE2N ARF4 ACAT2 MAST3 GPX4 DIRAS2 GOT1 PFN2 MAOA COL4A1 SMAP2 TOMM70 CRTAC1 RPL38 WARS1 PPP3CA GABRB3 ACAT1 PARK7 ARHGEF7 SCARB2 ADGRL1 ATP6V1A LRRC8B NDUFA10 GLTP RACK1 RDH11 EIF4H HSPA12B AMPH ACSF3 ERLIN2 BIN1 PACSIN1 SGIP1 SUCLG1 TUFM ACOX1 KTN1 RPL27 CHMP4B MECP2 SCD5 PEBP1 KLC1 MATR3 MDH1 XRCC5 RAB6B CACNA2D1 EPB41L2 LAMA4 AQP4 NAGK TOP2B HADH RHOT1 LRRC57 CORO1A MTX2 ARL15 PRDX3 ACTR1B CAMK2B EEF1A1 CYB5R3 CDC42BPA TXNRD2 NNT NEGR1 NDRG4 RALGAPB APOE BAG6 H2BC3 ABCB1 SLC25A11 LAMB1 NCDN SYNJ1 RASGRF1 ATP1A2 CRYAB CDH13 MAP2K4 MAP1S DLG4 VPS4A SLC1A3 STX12 VPS33B GNG2 NDUFB5 ADD3 LRPPRC MARK2 BDH1 NUDT16L1 WDR47 TUBB8 DCXR HBG2 PCCA CFL1 TMOD3 RPL15 ARF3 ACADVL RPL27A FAM162A FABP5 CEND1 PITPNB ANXA4 RAPGEF2 ENDOD1 SORBS1 GSN SYNPO CNTN1 CISD2 RPLP0 MTPN DDX1 ATP5MF LANCL2 GNAS GNB1 EEA1 SELENBP1 CNKSR2 VARS1 ELAVL2 INF2 GFAP HNRNPU ABAT SERPINH1 GRIPAP1 ACTR1A NMT1 GDI1 RPH3A RPL10A IDH3B COQ9 CCDC187 FIS1 RSU1 PHACTR1 NCEH1 RMDN3 SYN3 CTNNB1 ACOT13 CLU HSPB1 CCT7 ITIH5 MOBP CPE TMEM43 FLOT2 DLG1 EIF2S1 LPGAT1 BASP1 CKB STOML2 OXCT1 MTHFD1 PIP5K1C NDUFC2 DERA ABI1 BSN DYNC1H1 RDH14 DGLUCY UBE2D3 TMEM126A IDH2 VAMP2 SPTA1 RIDA NEFH LETM1 CAMK2A ANP32A ME1 CKAP5 RPS13 GARS1 HSDL2 KRAS CAMKK2 COX6B1 C1QC TTYH1 SRP14 PLP1 HEPACAM AP2S1 DLGAP1 GRIN1 VTA1 MAP1LC3B CAP1 COPS4 DDX6 FKBP8 AGAP2 SORD PTPN11 SH3GL3 COASY NDUFAF2 TARDBP CPNE6 CALM3 AP2A2 ANXA1 STIP1 SEPTIN11 EMC1 CISD1 SLC4A1 ATP6V1F ETFDH SBF1 ATP5MK GAD2 CDS2 NSFL1C YWHAH DLG2 ALDH1L1 PAFAH1B2 SLC8A2 ATP1B2 PTGDS SPTBN4 PSMD11 ITSN1 TMED9 ANXA6 ANP32E PMP2 ENPP6 KRT2 ATP2B1 CAPRIN1 DNPH1 TPD52L2 RAP1A PPP3CB ATP5MG REEP2 MPC1 TUBA1B PRDX5 CTNNA3 GLS KRT1 COL14A1 CDC37 AGPS FSD1 RPS27A ITGA6 CAP2 HIP1 DYNLL1 GMFB GNAI1 SYNJ2BP EPHA4 YWHAZ TXNL1 TTN RAB3A ATP5PF PAFAH1B1 ALDH4A1 GNB5 PHB1 DAAM2 FN1 RPLP1 COL12A1 SLC6A1 NDUFS1 EMILIN1 CAV1 PC NDUFS7 KLC2 HNRNPM H1-2 TRIO SLC12A5 CKMT1A RTRAF SCCPDH ALCAM PDK3 SHTN1 PSMC6 MTCL3 MT-CO2 ACLY TRIM28 ANKS1B ALDOA TBK1 DNAJC11 MFAP4 HOMER1 CSPG5 NCAM2 RAB1A ERC2 TANC2 RAB7A NES CSNK2B SPG7 MTMR10 HBB SLC30A3 CNRIP1 METAP1 TINAGL1 HSD17B11 PSMC1 NDUFA11 KCNMA1 PLG COL6A3 AP2M1 HMGB1 FUBP3 ITGAV CD44 IARS2 HSPA8 UQCRC1 POLR2I STX1B CDC42BPB MPV17 SH3GL1 RPS2 CCT4 ACAD8 DCN SPTAN1 SNRK CSRP1 DDX39A GNG3 COX5B ABHD17B PPM1E CRMP1 SNX3 RAB21 CTBP1 GRM2 GPM6B PRKCB PPP2CA MSN AK3 ATP1A1 MINK1 CASKIN1 NDUFA8 ANLN TRIM2 OPA1 SET RAB5B CAPZA2 PTGR1 NID2 HSP90AA1 ACTR2 DIRAS1 TUBB4B UQCRH IVD PAICS CYB5R1 PSMD2 ACTG1 EEFSEC PPP6C MBNL1 HBA1 CADM3 TMEM205 ISOC2 KBTBD11 PNPLA6 SH3BGRL3 GJA1 ATIC RPL35 CLTC PECAM1 GART ME3 H3-7 VCPIP1 ILK UGP2 COL1A1 BTN3A3 HSPE1 PGK1 TAP2 RPSA GPD2 HADHA ABLIM2 UCHL1 ARFGEF2 SLC25A6 APRT THY1 MLC1 FKBP1A BCAS1 PSPC1 TPM2 FGB RPS14 PPIA LOC400499 GDI2 H1-4 ACAA1 EMILIN2 VPS51 MCU AP3B2 RGS7BP OGDHL PIP4K2C MGST2 SFXN1 PPIF MACF1 RAC1 RAB2A H4C1 TPM4 NUMBL RCN2 NDUFB3 RAB14 SUCLA2 RRAS2 EHD2 OXSR1 NDUFS8 RDX SEPTIN9 ATAT1 ALDH2 COX6C LRP1 GNG4 RPL30 DYNC1LI2 NIPSNAP1 RUFY3 LONP1 IQSEC2 PURB AKR7A2 YWHAG GSK3A NRCAM SEPTIN5 HYOU1 L1CAM PGRMC1 DECR1 PDIA3 PPP1R9B CACNB4 RPLP2 AAK1 TBC1D15 STRN3 DPYSL3 MAOB HPRT1 ARHGEF2 TNR SCN2A MBOAT7 HNRNPH1 DNAJA4 C2CD2 CYCS VPS35 CTNND2 PFKL PRKCG F3 SPTBN2 HNRNPL PSMA5 NAPB ITGA1 CCT6A RPL4 CAVIN1 HSD17B12 VIM LRRC47 PTPRD NDUFS6 ACAA2 EEF1D DNAJB4 MYH14 H1-0 CORO7-PAM16 ATP9A MADD MPZL3 UTRN RPS18 ASPH TMX4 RPS19 IDH3A PPP1R1B TUBAL3 RPL7A ATP5PO MACROD1 HSD17B10 RALA LAMC1 ASS1 EIF4A2 NDUFA9 GPX1 SORBS2 BOLA2 KPNA5 RAP2A ATP2B3 ATP6V0D1 CYFIP2 MPP2 SVIP DSTN HSPH1 STT3A GIMAP1 STAT3 AKR1B1 COX5A RTCA MAP1B AGAP3 AGK ABCE1 NCLN FGA CYLD ATP6V0A1 GOPC ACTC1 CYRIA RASGRF2 SV2B RPS15A PSMC3 PPP5C UQCRQ CMAS TUBA1C DIP2B LNPK ATP6V1G1 CSTB BCAS3 IPO5 CORO2B EPB41L1 DNTTIP1 ATP6V1G2 RTN4 PDCD6 PRPF8 PXDN VAPB RAB10 SORL1 LRRC59 SLC1A4 RHOB NDUFV1 CAMK1D RASGRP2 RPL11 LGI3 NEFL SFXN5 GSTO1 SLC30A9 NDRG2 PLCD1 ACTR3B EIF3M PSMD7 RPL9 S100B DNM1 STX1A GSTP1 CTSD HNRNPR PADI2 PDXK DNAJA1 CRKL OGN BAIAP2 H3-3A TMOD1 MGLL PGD SYT1 ABCF1 TPD52 HNRNPC SPARCL1 SAR1B GRIA2 AKAP12 GLUD1 ECH1 AGRN PCCB DPYSL4 KCTD12 YWHAB PKP4 PRKAR2B SF3B3 ATP5PD MAPRE2 ST13 ARFGAP2 PRKAR1A CLTA BCAP31 TGM2 PPP3R1 MTX1 HK1 PANK4 TRAP1 RAB3D SEPTIN6 WDR1 DNAJB1 RFTN1 RAB11FIP5 TSLIG3A SNCA SEPTIN2 ARVCF COL1A2 GNB4 SHISA4 MYO5A IQSEC1 ENO2 DGKZ PDHA1 MOG WDR7 HBD OAT PACS1 MMRN2 ATL1 ESD GABRB2 TLN2 HSDL1 EHD1 CPNE3 NHERF2 DUSP3 PDE2A MYO1C ALDH1A1 TPM1 SEMA3B PCYOX1 RAB35 ARHGDIA EIF2S3 CADPS HSPA12A H2AC6 ACTB ESYT1 PRKAA1 AIFM1 COMT CBR1 GNA13 BSG SYN1 RPS11 HMOX2 FARSA MYO1D MAP6 MYH10 NONO ARMC10 AARS1 NT5E GLIPR2 FLNA RPL10 ATP5F1D ARHGAP1 CAB39 MBP NDUFA6 P4HB ENO1 RTCB SPTBN1 BCAM CD200 GAS7 H2AC11 PRKACB DNM1L HSPA2 PI4KA SEC14L2 GAPDH CHCHD3 HSPA5 NDUFV2 CAMKV CCT3 DGKB OGDH ADH5 SBSPON HNRNPA2B1 PCLO ENOPH1 MAPK8IP3 SRR NEBL MAPRE1 GUK1 ALDH7A1 PMVK ADAM23 ACSL6 PLPP3 ANK3 FABP7 BCAN AHSA1 TECR ANXA7 C4B LGALS1 PGM1 SEPTIN7 MAP1A NDUFB10 PSMD10 COPA EMD SH3GLB2 ADAM22 SCRIB STX7 NDUFA5 APOO EHD3 OMG SOD2 ABI2 ABHD10 RBM14 NISCH TUBA4A EEF2 AKR1C1 CFL2 ESYT2 KCNAB2 GSTM4 RHOA GNAO1 PRKCA FKBP3 HINT1 AQP1 STXBP1 SLC25A10 GPR158 EEF1A2 TAGLN3 PRODH SNAP91 UPF1 MYH11 NDUFB1 NDUFS5 PMPCB ATP1A3 PKM NDUFB8 TMT1A RAB18 GLUL NPTN MMS19 DPYSL2 HADHB CNP NDUFA12 HSP90B1 NTM DYNLT1 MTDH COX4I1 PICALM CDH2 SV2A ETFA ITPR1 UBE2L3 ELOB NDUFB9 MYO6 PABPC1 AK1 SYNM NDUFB6 OSTC LGI1 SLC25A1 COX7A2L RAP1GDS1 AK5 GCDH RPS6KA5 SALL2 CS MARCKS PURA FSD1L UQCRFS1 BANF1 DGKD KIF2A DBN1 PIN1 RAD23B PLEC DDRGK1 OTUB1 CARNS1 SLC17A7 SLC30A1 SLC25A12 ALDOC ATP5ME LHPP TPP1 SLC25A22 CAPN5 NPTX1 SSR4 PEA15 SLC6A12 DCLK2 RHOG PDIA6 NUMA1 STAT1 ABCA8 ANKFY1 SNRPD1 ATP6V1C1 EFR3B GNAI2 ALDH5A1 DNM3 RYR2 PLSCR4 MTURN CANX LYNX1 RPS4X SLC12A2 MAP2 ATP6V1B2 IBA57 ATP6V1H PRDX6 APMAP PSMD13 FHL1 EEF1G INA SKP1 ASPA ACOT9 KCNA1 CRYM SH3GL2 XRCC6 PSD3 MRAS PRKRA NUP93 RPN2 CFAP43 GATD3 C1orf198 MYH9 NAP1L4 ARL8B RGS7 CALR STK32C CAPZB KALRN STING1 OSBPL8 MNDA CAMK2G CNTN2 YWHAE PSMD3 SNTA1 VCP RPL19 MYL6 RPL12 EPB41L3 CLASP2 APBB1 MRPL39 IMMT DDAH1 ARL3 NUCLEOLIN AP2A1 SUB1 SOD1 GNAZ MGST3 PPP1CB PPP2R1A NPM1 AFG3L2 TAP1 AP3M1 PTGES2 PRDX2
Column: 41467_2021_24775_MOESM8_ESM.xlsx-Total_protein_list-hBEM_2

Genes (1544): MTX1 TRIM2 TAP1 LRRC40 HNRNPA3 MAPRE3 SV2A PLPP3 CAMK2D SEPTIN2 MBNL1 ARF5 RAB1A NRXN3 WDR47 CHP1 MVP SLIRP HP1BP3 EEF1A1 HSPA5 APEX1 RHOG CAB39 GNG7 PKP4 SARS1 SH3GL1 SCN2A SNAP91 TMSB10 CAPZB PDIA3 ENO2 L1CAM PALM DKK3 GOT1 PLXNA1 SLC25A12 FBN2 FXYD6 CA2 SYN2 EFR3B SFN ATP6V1G2 H1-2 KRAS CSRP1 PRKAR1A CAMK2G CSTB EIF1 GRM2 PPM1E IDH3G ANXA2 STX12 HNRNPA1 STX1B DNAJA3 CAMK2A PIP4K2C HNRNPK STIP1 SFPQ NGEF NDUFA6 SNRK AK3 AIFM1 DGKZ NDUFB4 FARSA LINGO1 MYL9 MAP1A TUBA1B PPT1 DLAT TBCA TMOD2 RTN4 DDOST PSMD7 TUBA1A BASP1 IDH2 SNX3 LANCL2 LHPP RAC1 MTPN IQSEC1 PGM2L1 SSR3 PPP6C TARDBP PSMC2 SRSF3 GART PPP1CB ATP1B1 COL18A1 VPS35 GPX4 ALDOA ERC1 DGKB NUDT16L1 EPN1 TRIM25 FLNA MYADM OPTN ATP6V1F CSPG5 RAB31 PPP3R1 SLC30A1 CDC42BPA PDIA6 MYO1D DNM2 GNB1 CD200 HSPA9 RAP2B VAPA ETFA GIT1 BDH1 SRGAP2 SLC25A22 PXK AK4 KRT19 AKAP12 WDR37 IMMT SUB1 GSTO1 NIPSNAP2 SOD2 SOD1 NDRG2 PAK1 ACSL3 LONP1 AQP4 RAP2A PYGM RACK1 TJP1 NNT LAMB1 RPL15 DNAJB1 UFL1 AGAP2 VIM CLASP2 DIRAS2 CNRIP1 MYOC CTNNA2 EMILIN2 GABBR1 ECHS1 AKR1C1 MT-ND4 DPYSL5 PPP2R5D FMOD HNRNPU PRELP NCAM1 CAV1 PSMC1 ADD1 ATP5F1C FGB DNAJC6 HSPB1 AFG3L2 NFS1 FKBP8 MARS1 H2AZ2 PNPLA6 ATP2B2 HSP90B1 PAFAH1B2 CRKL EMILIN1 PPA1 STK32C ATP6V1E1 ALDH1A1 NAPG FKBP1A RPS14 VCP NDUFA8 CRYL1 NDUFV1 EHD1 GSTM2 MAP2 CTSB ACTB TRIO CHCHD2 ACOX1 DDX39B FGG DDX39A AP3M1 ADD3 EEF1D AHSA1 GABRB3 SUCLG1 PRPF8 PTPA CSNK2A1 RPL13A HSPA4 CTBP1 IDH3A ARHGAP35 PPP2CA CLDND1 CRTAC1 DDX17 MAPK1 SEPTIN4 SLC25A3 NUCB1 LAMA1 PARP1 ADCY2 PPP2R1A HNRNPC MCAM YWHAE GRIA2 EEFSEC HDGFL3 ACAA2 AP2M1 SNTA1 TESC ATP5PB CKB PIP4K2A NDUFB8 ACTN1 SEC31A RTRAF RGS7BP GSN CTSD SERPINH1 WASL SCCPDH DECR1 HNRNPM KRT2 MGST3 UBE2V1 SPTBN4 RPL10A PEBP1 CAMK4 BCAM OLFML3 MYH11 ATP5PO GUK1 SLC2A3 NEFL RPS6KA5 SF3B3 CCDC187 CS NDRG4 CAPZA2 NRCAM PTPRZ1 PURA CD9 NPEPPS SEPTIN11 CHD9 RPLP2 LIPE DNPH1 PSMD6 RDH14 DCLK2 SV2B LRRC59 GFAP OAS2 RUVBL2 PHB2 RNH1 AP3D1 LYNX1 H2AC6 SRR NEFM SARS2 NDUFA12 WDR1 PSMC5 DUSP3 MTMR10 FAHD1 PMVK IGSF21 HNRNPH1 KIF5C EPB41L1 HK1 NDUFB10 KTN1 ARPC1A GCDH FABP5 YWHAH MYL12B DDAH2 YWHAZ APMAP CAPN5 ANXA6 RPL18 GNAZ DYNLT1 RPS17 SDCBP NCALD DBNL NDUFS6 CCT6A RAB2B RTN1 CLTA SCRN1 NDUFS2 PHGDH LAMA5 PFKL CAD HIGD1A RTN3 ITIH5 ALDH4A1 H3-3A BGN ARPC2 FBN1 CHCHD6 PRDX3 SLC2A1 OGDH FKBP3 FMNL2 ADAP1 DCLK1 PIP5K1C DYNC1H1 KCNA2 EEF1G GAP43 NPTX1 TMEM126A NDUFB3 CHCHD3 ATAT1 ATP6V1H VDAC3 RAD23B TRAP1 ARVCF SDHB TALDO1 ACTR1B RPL18A DSTN PHB1 FH CARNS1 ATP6V0D2 LASP1 ABHD10 SCD5 DARS1 RAB23 DLD ESYT2 PAPLN SMAP2 KCNAB2 ATP2B1 RPL23 ROCK2 KLC1 PSMC6 HSPA1A KBTBD11 PEA15 TPM1 SHISA4 PAFAH1B3 SBSPON ISOC2 SLC7A5 MT-ND5 SPARCL1 SLC25A5 SAMM50 SYNPO2L CCT2 SLC25A1 FARSB LNPK CPNE6 DNAJA1 FUBP3 ITGB1 RAB5C RHOA NMT1 H1-3 CTNND1 PRKCG PTPN11 TSLIG3A CPNE3 FGA RAB7A NT5E NUMA1 ACTR2 RPS13 H2AX MYH9 INF2 RPL6 OSTC SMC4 CAMKK2 AP2A1 TPPP3 SLK RAB2A GSK3B CYB5R1 COL6A2 STX1A COX7A2L SLC3A2 NONO TIMM44 GPM6A ITGA1 SYNPO CMAS NEDD8 C2CD2L MAG LETM1 ATP5F1A ELAVL2 DLGAP1 DLG1 NID2 TUBB ARF6 UBA1 ADSS2 DCN MFN2 HSD17B10 RPS7 COMMD9 SNCB LBR MAOB RHEB SLC6A12 APLP1 ANXA7 GNG4 PFN1 SEPTIN9 SYT7 MACROD1 ATP6V0A1 ARHGDIA CIT RPL38 FHL1 CAMK2B MAT2A CADM1 SEPTIN5 MFAP4 NEFH RASGRF2 PHF24 DDX3X DLG2 OXR1 CADPS AMPH YWHAB NDUFV3 ATP5MG MTCL3 TUBB4A PGM1 CDC42BPB HSPA2 NCEH1 BRSK1 ATP5MF HSPG2 SNRPD1 VDAC1 ENO1 SRCIN1 INA ABCB1 AK5 DYNC1LI1 HBS1L ALDOC COX6C SYNM MPZL3 CSNK2B MYL6 LMNA RBM39 H2BC3 WASF1 PRODH LRRC47 TMEM43 TF ACTG1 UQCR10 SCAMP1 CEND1 RAB3D PIP4K2B OGT SDHA KIF21A SYNJ1 USP5 MAP4K4 KRT10 PRDX6 ARF3 EPHX1 FBLN1 RPN2 SAMHD1 VARS1 VPS33B MPC1 CCT3 H3-7 MAP1LC3B BOLA2 DPYSL2 ATP6V1G1 ITGA6 ME3 ABI1 MATR3 HOMER1 SET TAF15 ERMN LRPPRC LPGAT1 EZR TNR PXDN OCIAD1 CNDP2 APBB1 PMP2 PABPC1 CDC42EP1 CYLD ACTR3B SEPTIN7 GDI2 ATP6V1A RASGRP2 RPL27A PSMD11 NOMO2 NDUFA9 ATL1 SLC4A1 MRAS AP2S1 TXNRD2 SAR1A CRIP2 SYN1 PPP3CB A2M HSD17B11 UQCRQ RHOB RAB3A GATM ELAVL1 AKR1A1 CNTNAP1 TMEM205 NES ERC2 CSDE1 CDC42 HSP90AA1 UBXN6 ALDH5A1 STX4 H2AC11 CKAP5 MAP1LC3A PSPC1 NDUFA10 GARS1 CASKIN1 ALDH6A1 GDA RAB18 MGLL ALDH2 PADI2 ATP5PF RPL8 CIMAP1C ATP6V1B2 HOMER2 SSR4 FN1 SIRPA RPL12 MBOAT7 ACTN2 PRKCA AGAP3 THY1 PDCD6IP CLTC CISD1 HMGB1 NSF CRYAB MYO1C DYNLL1 HBA1 GNB4 FABP7 HNRNPUL1 ICAM5 LGALS1 SORT1 CCNY HNRNPF DNAJC5 ARL6IP5 DHRS7 SNX30 EPB41L2 NDUFA11 EEA1 RIDA AGK GNG2 PDCD6 UBA5 HSPD1 PFKM TPD52 OTUB1 PPP3CA MOBP RPL11 OSBPL8 HNRNPD DNM1 GPC2 VAMP2 PGD COL4A2 DPYSL3 PCLO PHACTR1 PCCB PCBP1 ATAD3A SNTB1 CD81 RPS27A RPL9 ABCA8 HSD17B4 RAP1GDS1 ATAD3B SPTA1 ILK TIMM50 PRKCE NCKAP1 NHERF1 SBF1 ERLIN2 TRIM3 RFTN1 LUM CST3 LAMB2 CACNB4 PPP2R2A PSMD12 GNAI1 NEBL PHAF1 PCCA AHCYL1 DBI GATD3 VPS13C PRKDC PCDH1 MRPL39 AGRN FBXO41 HSPH1 SAR1B OAT EIF2S1 TGM2 GSR ME2 HSPA8 TLN2 RAB35 ARHGEF2 UGP2 RUFY3 PACSIN1 MADD CYB5R3 SLC4A4 PGRMC1 PSMD13 PYCR3 HYOU1 SH3BGRL2 MTHFD1 LAMC3 TPRG1L MARK2 LAMA4 RSU1 RALGAPB GPM6B SHC3 FARP1 COL1A1 NAXD STAT1 MAP2K1 RPL14 RPL4 SLC6A1 RPSA PYGB PSMA7 COL15A1 LPP NID1 NPM1 MLC1 EEF2 CD44 GNA11 UCHL1 EFEMP1 ANP32A NCAN LSAMP CC2D1A AKR7A2 NDUFB1 SNAP25 PTGR1 FSCN1 HNRNPR ELOB PRDX5 GRIN1 NDUFAF2 ESD NHERF2 PDXK NAGK CPEB4 ADD2 TMT1A COX6B1 YKT6 RYR2 PEX5L RPL27 RAPGEF2 CFL1 UQCRC1 COPS4 SNCG LANCL1 ECHDC1 COL1A2 KRT9 CFAP43 ELMO1 HNRNPA2B1 CADM3 LAMC1 ATP5ME GSTM4 AAK1 BRSK2 UBE2D3 EIF5A SLC8A2 RCN1 PREP COG6 CTNNA3 HNRNPUL2 CAB39L PDXP S100A1 RPL10 HADH ACAT2 ENPP6 PRKRA RAB6B RMDN3 RPLP1 ACSF3 GRIPAP1 UBE2N HSPA12A DLG4 PRDX2 SYNCRIP ARMC10 SFXN1 XRCC5 PPFIA2 MAPT CYP46A1 OPCML GRIN2B ARHGEF7 AUH TGFB1I1 RDX COMT HBB ACTC1 MATN2 DPYSL4 COQ9 TPPP CISD2 ILF2 SUN2 EMC1 BCAN MOG PPP1CC GABRB2 RPS3A KIF3A DNAJC11 CTNND2 ITGA7 ANKFY1 ANK3 OPA1 PRKAR2B FIS1 RPL17 TBK1 MBP ENOPH1 MCU SNX6 ATP9A ACOT13 TWF2 CALR DMD ASPA RAB21 LRP1 VSNL1 BCS1L ESYT1 PGK1 ANXA1 SPTAN1 TPM3 ITGAV BAIAP2 RAP1A RPS5 DAG1 SRP9 RPS3 FASN RPL36 PFN2 GNB5 CDH13 AQP1 STK39 NTM NDUFV2 MTX2 KLC4 RTCB MPV17 NDUFS8 EIF4A2 TBC1D17 VWA1 S100A13 GLUD1 ARHGAP1 METAP1 GSK3A PC SUCLG2 PLCD3 ANXA5 HMGA1 GNG10 COX4I1 ARL8A PCBP2 BSG MRPL44 MIF PON2 ATP2B3 MYH14 ANKS1B MYO3A SLC25A11 GJA1 OLA1 CRAT MYO6 SLC1A4 DDAH1 GNA13 NDUFB9 SLC12A5 HSPA12B EEF1A2 TGFBI TUBB3 ABLIM2 RCN2 GLS SPTBN2 LMNB2 TECR LAMA2 CPE DNAJB4 DHX9 ANK2 PLXNA4 SLC1A2 STX7 KCNMA1 CHST9 NISCH CLU ASPH ABCF1 CYCS TKT RAB3C PPP5C DCTN2 TNS2 SFXN3 PRKACB UPF1 SIK3 MAPK8IP3 TUBAL3 SLC12A2 LAMA3 WARS1 DCXR SYNGAP1 TAX1BP3 NDUFA13 MTCH2 TOMM70 TUFM UQCRB GLRX3 SNCA CAMKV COX7A2 FBLN5 CRYM SUCLA2 MAP2K4 DAAM2 HLA-B PRDX1 SYT2 POLR2I VAMP1 BANF1 DTNA ALDH7A1 TOM1L2 PTK2 HSPE1 KCTD12 BCKDK GSTP1 HAGH PHPT1 SFXN5 DDX1 MAST3 PPIA TMOD3 ZBTB20 AIP NAPA SEC14L2 AP2B1 RPS15A TUBA8 PDHA1 PSMF1 UQCRH TTYH1 PTPRD HINT2 SLC30A9 SCG2 EIF4H TNIK MAP1B H2AC18 TNXB HSD17B12 CPNE5 RPL22 COPA SH3BGRL3 NUP93 MACROH2A1 MACROH2A2 PPIF MAP1S SHANK3 TOLLIP DBN1 LDHB MECP2 CHMP1A HSDL2 PDK3 DGLUCY ACOT9 MYL6B FAF2 CALM3 STRN3 MSN TNC DNM1L RANBP1 HIP1 GIMAP1 MMRN2 NDUFS7 CLIP2 ALB ACO2 GLG1 AKR1B1 PI4KA RPLP0 SEPTIN8 ATP8A1 COL6A3 TUBB8 PCSK1N SDR39U1 ATIC GNAI2 IARS2 NCLN IPO5 PPIB EPB41L3 COPB1 HEPACAM GOPC VPS4A HADHB ARL8B ATP5F1D ABI2 CCT5 SLC25A13 DMXL2 SH3GLB2 PSMC4 UBE2M TUBA1C RPL7A TXNL1 TNS1 COL4A1 ACTR1A SND1 NEGR1 CACYBP ABCE1 GPSM1 CORO2B APP TMED9 DNAJA4 CHMP6 NPTN CDH2 CCT4 UQCRC2 TOP2B ADAM22 KIF3B VCPIP1 PSD3 RPS8 VCAN LOC400499 COL14A1 DIRAS1 NDRG1 GAPDH OMG COQ3 MYO1B TPM4 FSD1 ADH5 CTNNB1 CYRIB CYRIA CAMK1D H1-4 IGSF8 ATP1A2 SELENBP1 NDUFB5 SGIP1 GNAS ST13 RAB11FIP5 TMOD1 GDAP1 IVD ATP5PD ETFB ACADVL CKAP4 UFM1 MDH2 FABP3 FAM162A PGAM1 BLTP3B USP7 GNAQ AK1 ARL3 DLST SPTB CLSTN1 MAL2 FECH GNG3 CCT7 PLEC SORD STOML2 MMS19 BAG6 ATP6V1C1 CARS2 HBG2 HLA-A MAOA LDHA ARF4 CBR1 C1QBP CRYZ CYC1 NFASC PLG ANP32E RAB3B SYN3 PDHB RPS19 GDI1 GMFB ENDOD1 HINT1 MYO18A COX5B ACAA1 NDUFS5 YWHAG ASPN CDS2 SYNJ2BP LRRC57 BCAP31 NME2 PLCB1 CNTN1 DDB1 ADRM1 LRRC8A QDPR PHYHIP MAPRE2 GLUL RPH3A VDAC2 UQCRFS1 NDUFS1 HMOX2 CD47 HSP90AB1 SCO1 PCMT1 NCAM2 SLC30A3 CNKSR2 AHNAK C2CD2 MYH10 MTDH ACTN4 NTRK2 CACNA2D1 PSMA5 CAVIN1 HNRNPH3 STXBP1 NAP1L1 CPT2 DYNC1LI2 UBE2L3 PLP1 PACS1 PTGDS GPD2 NSFL1C XRCC6 LIN7C HBD FSD1L SEPTIN6 MARCKS PTGES2 SYT1 ATP1A3 CACNB1 KLC2 OXCT1 S100B DYNC1I2 TUBA4A DCTN1 NDUFC2 TPD52L2 RAN FLOT1 SORBS1 SEMA3B VAPB PDE2A PLCD1 HADHA CAPRIN1 PDLIM7 GRHPR HSPA1L SORBS2 SLC25A10 DGKD NDUFA5 CNTNAP2 AP3B2 MINK1 C4B PIN1 RASGRF1 CKMT1A RPS2 NACA MYO5A CAND1 ETFDH TCP1 CNTN2 RGS7 CORO7-PAM16 LYPLA2 ATP6V0D1 DNTTIP1 UTRN SLC17A7 SLC1A3 CHMP4B PSMC3 TPP1 TRIM28 GAS7 AGPS MACF1 RPS11 EHD2 MPP2 COASY PKM APOE KCNA1 CRMP1 RHOT1 GOLGA2 DNAJA2 SCRIB SCARB2 PAICS TUBB6 TINAGL1 RPL30 TANC2 SELENOI KIFAP3 SLC25A27 PARK7 HBA2 CAP2 ALCAM RTCA CORO1A SKP1 CCT8 BIN1 HACD3 DNM3 ANK1 RPN1 PTPRA ATP5MK AP2A2 ANLN C1QC HDLBP NAPB BLVRB COX5A MDH1 PRKCB NDUFB6 AP3M2 ACTR3 OGN CAP1 RAB11B PAFAH1B1 PTGES3 BSN SPTBN1 PRKAA1 VTA1 LIMD1 SRP14 ACOT2 NIPSNAP1 GNAO1 KIF2A H4C1 IQGAP1 PSMD2 KRT1 P2RX7 NUCLEOLIN STMN1 NDRG3 ANXA4 PICALM TBC1D15 TUBB2A COL6A1 COPE TPI1 ITPR1 ADAM23 SH3GL2 ABR RALA CACNA2D2 VPS51 ACSL6 JUP ATP1B2 ACAT1 GNB2 ALPL BTN3A3 POSTN CANX RDH11 ALDH1L1 PDHX NDUFS3 TUBB4B CYFIP2 IDH3B IMPDH2 AARS1 GPX1 PECAM1 DDX6 APOO CDK5 H1-0 CNP ME1 WDR7 NADK2 STAT3 EIF2S3 BCAS1 DIP2B MAP6 COL12A1 YARS1 CFL2 EGFL7 SPAST SLC25A4 SLC25A6 KIF5B PGRMC2 ARPC5L ITM2C NAP1L4 PEX14 DBT LGI1 MCCC2 GLIPR2 YWHAQ GANAB SEC22B PURB ATP2A2 MYL3 ARPP19 TLN1 GOT2 LLGL1 ATP5F1B STT3A DYNC1I1 RAB14 ACLY ACADSB MT-CO2 LGI3 CADM2 OGDHL PSMD3 ATP6V1D FLOT2 TPM2 PFKP ABAT GGT5 SIRT2 OXSR1 MAPRE1 SEPTIN3 ATP1A1 NCDN APRT GPI CYB5B TAGLN3 SALL2 EHD3 CHID1 PLXNB1
Column: 41467_2021_24775_MOESM8_ESM.xlsx-Total_protein_list-hBEM_3

Paper: PMC8342542 (part 2 of 6)
